Paper: PMC4164049
Gene lists read by software from the paper's tables and supplementary files (Rummagene). Names were converted to human gene symbols, whatever the organism studied; row order is not kept.

Column: v1.xml-Table_2-Unnamed_0
Genes (7): AFP FOXA2 NEUROD1 NKX2-5 PAX6 SOX1 SOX17
